Gene lists read by software from the paper's tables and supplementary files (Rummagene). Names were converted to human gene symbols, whatever the organism studied; row order is not kept.

Genes (15): MPO, MAPK3, JUN, MAPK1, MAPK14, TP53, TNF, MYC, PTGS2, IL1B, PPARG, IL6, RELA, CASP3, IL10
Column: Table1.docx-0-Name
Caption: Click here for additional data file

Genes (15): MMP3, CYP19A1, NFKBIA, IFNG, IL2, NOS2, MMP1, CD40LG, UGT1A1, AHR, ABCB1, CCND1, CYP1A1, NR3C1, CYP3A4
Column: Table1.docx-0-Name_1
Caption: Click here for additional data file

Genes (5): IL6, PTGS2, TP53, TNF, MAPK3
Column: Table1.docx-2-Target
Caption: Click here for additional data file

Paper: PMC9428562
